Gene lists read by software from the paper's tables and supplementary files (Rummagene). Names were converted to human gene symbols, whatever the organism studied; row order is not kept.

Genes (11): ABCA3, ADM, CAT, COL1A1, ELN, KDM3A, MMP9, NR3C1, PCYT1A, TGFB1, VEGFA
Column: fphys-15-1488152.nxml-TABLE_1-Gene_name

Paper: PMC11775154
